Paper: PMC11260914
Gene lists read by software from the paper's tables and supplementary files (Rummagene). Names were converted to human gene symbols, whatever the organism studied; row order is not kept.

Column: mmc1.docx-0-Genes
Genes (40): GCNT2, GYPE, GBGT1, ABCB6, BSG, A4GALT, C4B, CD99, ERMAP, ABCG2, ACHE, FUT1, SLC29A1, CR1, RHAG, RHCE, GYPB, XK, RHD, CD55, CD151, SLC4A1, ICAM4, KEL, FUT3, SMIM1, AQP3, AQP1, ACKR1, ART4, B3GALNT1, GYPC, XG, GYPA, CD44, BCAM, SEMA7A, CD59, C4A, ABO

Column: mmc2.docx-0-Gene
Genes (25): GCNT2, CD151, BSG, AQP3, BCAM, ACHE, CD55, AQP1, SLC14A1, CD59, SMIM1, ART4, KEL, CR1, GBGT1, GYPB, SLC29A1, ACKR1, SLC4A1, ICAM4, CD44, ERMAP, A4GALT, SEMA7A, GYPA
